Paper: PMC9672450
Gene lists read by software from the paper's tables and supplementary files (Rummagene). Names were converted to human gene symbols, whatever the organism studied; row order is not kept.

Column: main.nxml--Gene
Caption: GLUT1, HK2, PFKFB3, PKM, and GPT1 were measured. The primer sequences are listed in **Table 2**  Primer SequencesCYPAHIF-1αPFKFB3GLUT1PKMHK2GPT1
Genes (6): GPT HK2 PFKFB3 PKM PPIA SLC2A1
